Paper: PMC12465895 (part 2 of 4)
Source: Rummagene, which extracts columns of genes from supplementary tables. Genes are given as human symbols even where the study used another organism, and not in the table's order.

Column: 40659_2025_641_MOESM5_ESM.xlsx-S14_TG_Set_1_Down_14-Unnamed_3
Genes (2013): AASDHPPT, AATF, ABCB1, ABCB10, ABCE1, ABCF2, ABL1, ABRACL, ABRAXAS2, ABT1, ACAA2, ACER2, ACER3, ACOD1, ACOT12, ACP2, ACSL4, ACTC1, ACTL8, ACTN4, ACVR1, ACVR2A, ADAM12, ADAM9, ADAP2, ADIPOR2, ADO, ADORA2B, ADPGK, ADPRHL1, ADRB1, AEN, AFF4, AFG2A, AGAP1, AGBL3, AGGF1, AGO1, AGO2, AGPAT5, AGTRAP, AHCTF1, AIMP1, AK2, AKAP12, AKAP17A, AKIRIN1, AKR1A1, AKT1, AKT2, AKT3, ALDH16A1, ALDH1B1, ALDH9A1, ALG10B, ALG9, AMBRA1, AMER1, AMFR, AMZ1, ANAPC5, ANG, ANGPTL3, ANKRA2, ANKRD11, ANKRD13C, ANKRD17, ANKRD26, ANKRD42, ANKZF1, ANO3, ANPEP, ANTXR2, ANXA1, AP1G1, AP2A1, AP2S1, AP3S1, APEH, APLP2, APOE, ARF6, ARGFX, ARHGAP39, ARID3A, ARL14, ARL15, ARL17B, ARL2BP, ARL4C, ARL6IP1, ARL6IP4, ARPC5, ARPP19, ARRB1, ASCC3, ASXL2, ATAD5, ATCAY, ATF3, ATF7IP, ATG12, ATG2B, ATG5, ATL2, ATL3, ATM, ATOX1, ATP1A4, ATP1B3, ATP2A2, ATP6V0E2, ATP6V1B2, ATP6V1C1, ATP8A2, ATP8B3, ATRX, ATXN10, AVEN, AVL9, AZIN1, AZIN2, B2M, B4GALT1, B4GALT5, BAAT, BACE1, BACH2, BAG4, BAHD1, BAMBI, BAX, BAZ1B, BBC3, BBS10, BCKDHA, BCL11A, BCL11B, BCL2, BCL2L11, BCL9, BECN1, BEND3, BEND5, BFAR, BHLHE41, BICD1, BLMH, BLOC1S6, BLTP3A, BMS1, BNIP3L, BRCA1, BRD1, BSDC1, BTBD1, BTBD7, BTF3L4, BTG2, BTLA, BTN3A3, BUB1, C11orf24, C12orf76, C1D, C1QBP, C1QTNF3, C1QTNF6, C1orf21, C21orf91, C2CD5, C5orf15, C6, C8orf76, CABIN1, CACNA1E, CACNB1, CADM3, CAMK2B, CAMK4, CAMKV, CAMSAP1, CAMSAP3, CAND1, CAPN2, CARS1, CARS2, CASP3, CASP8, CAV2, CAVIN3, CBFB, CBR1, CBX1, CBX2, CBX3, CC2D2A, CCAR1, CCDC117, CCDC25, CCDC38, CCDC59, CCDC71L, CCDC80, CCDC83, CCDC86, CCDC9B, CCL13, CCL15, CCN1, CCNA2, CCND2, CCNE1, CCNE2, CCNF, CCNT2, CCPG1, CCSAP, CCT4, CCT6A, CD164, CD274, CD276, CD2AP, CD300LB, CD44, CD46, CD99, CDC123, CDC20, CDC23, CDC37L1, CDC42, CDC42SE1, CDC5L, CDC7, CDC73, CDCP1, CDH2, CDK13, CDK17, CDK5R1, CDK6, CDK7, CDKL2, CDKN1B, CDT1, CDV3, CEBPG, CECR2, CELF1, CELSR3, CEMIP2, CEP192, CEP350, CEP55, CEP72, CEPT1, CFAP418, CFAP91, CFDP1, CGGBP1, CGN, CHD1, CHIC2, CHMP2A, CHST11, CHST15, CHTOP, CIAO2A, CIRBP, CKAP5, CLCC1, CLDN23, CLDN9, CLEC12B, CLEC4D, CLPTM1, CLSTN1, CLSTN2, CMTM4, CNBP, CNDP2, CNEP1R1, CNOT4, CNOT6, CNOT6L, CNOT9, CNPY4, COG2, COG8, COL10A1, COL15A1, COL1A2, COL21A1, COL3A1, COL4A1, COL4A2, COL4A5, COL5A2, COL6A2, COL7A1, COLEC10, COLEC11, COLEC12, COMMD2, COPS7A, COPS7B, COPS8, CORO1C, COX10, COX17, COX6A1, COX7A2L, COXFA4, CPEB4, CPNE8, CPOX, CPSF1, CPSF3, CPSF4, CRAMP1, CREB5, CREBL2, CREBZF, CREG1, CREM, CRK, CRNKL1, CRTAC1, CRYBG1, CSDE1, CSNK1A1, CSNK1G1, CSNK1G2, CSNK1G3, CSRNP2, CSRP2, CTNNB1, CTNNBIP1, CTPS1, CTSL, CUEDC2, CWC25, CXCL11, CXCL5, CXorf38, CYP24A1, CYP4V2, DAG1, DAGLB, DARS2, DBF4, DBN1, DCAF12, DCAF16, DCAF4L1, DCAF5, DCBLD2, DCTN4, DCUN1D1, DDAH1, DDB1, DDIT4, DDX10, DDX19A, DDX39B, DDX42, DDX50, DDX55, DDX56, DECR1, DEK, DENND4B, DENND5A, DENND6A, DEPDC1, DEPTOR, DERL1, DESI2, DGCR8, DGKH, DHPS, DHX33, DHX36, DHX40, DHX8, DICER1, DIDO1, DLGAP5, DNAAF5, DNAJA1, DNAJA4, DNAJB1, DNAJC2, DNAJC21, DNAJC27, DNAJC3, DNAJC30, DNAJC5, DNAJC8, DNASE2, DNMT1, DNMT3A, DNMT3B, DOCK3, DOCK7, DOT1L, DPY19L1, DPY19L3, DPYSL5, DROSHA, DSC3, DSEL, DSG2, DSPP, DSTYK, DUS3L, DUSP2, DUSP8, DYNC1LI1, DYNLL1, DYNLT1, DYNLT3, DYRK1A, DYRK3, E2F2, ECH1, ECHS1, EDC3, EDRF1, EED, EEF1A1, EEF1D, EEF2, EEIG2, EFHD2, EFNA1, EFNA3, EFR3B, EGFR, EIF1, EIF2B1, EIF2B4, EIF2S1, EIF3B, EIF3C, EIF3G, EIF4G2, EIF5, ELAPOR2, ELF2, ELL2, ELMOD2, ELOVL5, EMC2, EMC3, EMC8, EML4, EMP1, ENPP2, ENPP4, ENPP5, ENTPD1, ENTPD4, ENTPD5, EOGT, EP300, EPB41, EPB41L4B, EPG5, EPGN, EPHA2, EPHX2, ERCC3, ERCC8, EREG, ERG, ERI1, ERI2, ERLIN1, ERN1, ERP44, ESR2, ESRRA, ESYT1, ETNK1, ETS1, ETS2, ETV6, EXOC2, EXOC5, EXOG, EXOSC10, EXT1, EYA2, EZH2, EZR, FAAP100, FAF2, FAHD2A, FAM107B, FAM117B, FAM177A1, FAM193A, FAM217B, FAM47E-STBD1, FAM53C, FAM81B, FAM8A1, FAM91A1, FANCF, FANCL, FASN, FBLN1, FBN1, FBN2, FBXL3, FBXL5, FBXO40, FBXO42, FBXO45, FBXO47, FBXO5, FCHO2, FDX1, FEM1B, FGA, FGB, FGF13, FGFR2, FGG, FIBP, FICD, FIGN, FIZ1, FJX1, FKBP14, FKBP15, FKTN, FLCN, FLT1, FMC1-LUC7L2, FMNL3, FNDC3B, FNIP1, FNIP2, FOCAD, FOS, FOXA1, FOXA2, FOXD1, FOXG1, FOXK2, FOXL2, FOXM1, FOXN2, FOXN3, FOXO1, FOXP1, FOXP4, FOXRED2, FPGT, FRAT1, FRAT2, FREM2, FRG1, FRK, FRS2, FRY, FSCN1, FUCA1, FUNDC2, FUT4, FXN, FXR1, FXR2, FYCO1, FYTTD1, FZD4, FZD5, FZD6, FZR1, G2E3, G3BP1, G6PC2, GAB2, GABARAPL2, GABRA2, GABRG1, GALNT1, GALNT10, GALNT15, GAPDH, GAREM1, GARS1, GAS2L3, GATAD2B, GATC, GBP2, GCC2, GCLC, GCSAM, GCSAML, GDNF, GDPD1, GFPT2, GGA3, GGCT, GGPS1, GIGYF1, GINS1, GJA1, GK5, GLCE, GLDN, GLG1, GLIPR1, GLMN, GLO1, GLRX, GLRX3, GLYAT, GMDS, GMFB, GMNN, GNA13, GNAI1, GNAI2, GNAL, GNAS, GNB4, GNE, GNG12, GNG2, GNG5, GNL1, GOLGA1, GOLGA4, GOLGA7, GOLGA8B, GOLIM4, GOLM2, GPC5, GPD2, GPI, GPR75-ASB3, GPR78, GPRC5A, GRAMD2B, GRIK5, GRM3, GSK3B, GSTO1, GTF2E2, GTF2H1, GTF2H2, GTF2H2C, GTF3C4, GUCD1, GUCY1A2, GUCY1B1, GXYLT1, H1-0, H1-1, H1-2, H1-4, H2AZ1, H2BC11, H2BC12, H2BC17, H3C15, H6PD, HABP4, HADHA, HAGH, HAT1, HAUS6, HBEGF, HCAR1, HCAR2, HCRT, HDAC1, HDGF, HDHD3, HECTD1, HECW1, HELZ, HEMK1, HES2, HHIPL1, HHLA2, HIC2, HIF1A, HINT3, HIVEP3, HLA-B, HMGA2, HMGCR, HMGCS1, HMGXB4, HMOX2, HNF4G, HNRNPA1, HNRNPA1L2, HNRNPC, HNRNPH1, HNRNPL, HNRNPM, HNRNPR, HNRNPU, HOOK1, HOXA11, HPSE, HRH4, HS3ST1, HSD17B12, HSP90AB1, HSPA13, HSPA5, HSPA6, HSPE1-MOB4, HUWE1, HYCC1, HYCC2, HYPK, ID2, ID3, ID4, IDH1, IER3IP1, IER5, IFNAR2, IFNE, IFNG, IFNGR2, IFRD1, IFRD2, IFT70A, IFTAP, IGF2BP3, IGFBP1, IKBIP, IKBKB, IKZF2, IL12RB2, IL1A, IL21R, ILF3, INSIG1, INTS11, INTS6, INTU, IP6K3, IQCB1, IREB2, IRF2, IRF2BP2, ISG20L2, ITGA3, ITGA5, ITGA6, ITGB1, ITGB3, ITGB4, ITGB8, ITM2B, ITPKB, ITPRIP, ITPRIPL2, ITSN2, JADE2, JADE3, JAK1, JCAD, JDP2, JMJD1C, JOSD1, JPT2, JUN, JUND, JUP, KBTBD2, KBTBD6, KCNH8, KCNJ6, KCNK10, KCNN1, KCNN3, KCNN4, KCTD12, KCTD15, KCTD5, KCTD6, KDM3A, KDM3B, KDM4C, KDM5B, KDM6B, KDR, KIAA1549, KIAA1549L, KIAA1671, KIDINS220, KIF11, KIF14, KIF18B, KIF21A, KIF5B, KIF6, KIT, KLF10, KLF4, KLF9, KLHDC10, KLHDC3, KLRD1, KMT2A, KMT2C, KMT5A, KMT5C, KNSTRN, KPNA1, KPNA2, KPNA4, KPNA6, KPNB1, KREMEN1, KRT222, KRT3, KRT6B, KRT7, KRT77, KRT85, KRTAP5-6, KRTAP5-9, KY, LAIR1, LAMC1, LAMC2, LAPTM4A, LARP1, LARP4, LARP4B, LBR, LCLAT1, LCOR, LDHA, LDHD, LDLR, LHFPL2, LIF, LIFR, LIMA1, LIMCH1, LIMS1, LIN28B, LIN54, LIN7C, LLGL1, LMBR1, LMBR1L, LMNB1, LMNB2, LNPEP, LOX, LPCAT1, LRCH1, LRCH4, LRIF1, LRIG3, LRP6, LRPAP1, LRRC2, LRRC41, LRRC42, LRRC8B, LRRC8C, LRRC8D, LRRFIP1, LSM1, LSM12, LSM14A, LSM3, LTN1, LUC7L2, LVRN, LY6K, LYPLAL1, MACF1, MAK16, MALT1, MAML1, MAN1A2, MAN2B1, MAP1B, MAP1LC3B, MAP1LC3B2, MAP2K3, MAP3K21, MAP3K4, MAP4K2, MAP4K4, MAP7D1, MAPK1, MAPK14, MAPK8, MAPK9, MAPKBP1, MARCHF4, MARCHF5, MARCHF6, MARCKSL1, MAST3, MAT2A, MATCAP2, MATR3, MAVS, MAZ, MBNL2, MBNL3, MBTD1, MCCC2, MCL1, MCM2, MCOLN2, MDH1, MDM4, MDN1, MEAF6, MEAK7, MECP2, MED10, MED13, MED15, MED29, MED4, MED6, MED8, MEF2A, MEGF9, MESD, METTL15, METTL21A, MFAP2, MFAP3, MFF, MGAT4A, MGMT, MGST2, MIA3, MIB1, MIDEAS, MIER3, MINDY2, MKRN3, MLEC, MLF2, MLH1, MLH3, MLLT11, MLXIP, MMAB, MMP15, MMP16, MMP2, MMP24, MMS19, MOB1A, MOB3A, MOB3B, MOB4, MOGAT1, MON1B, MORC3, MORF4L1, MORF4L2, MOSPD2, MPDU1, MPP3, MRE11, MRFAP1, MRM3, MRO, MRPL30, MRPL42, MRPL45, MRPS15, MRPS21, MRPS5, MRTFB, MSANTD4, MSH6, MSL2, MSL3, MT-ATP6, MT-CYB, MT-ND5, MTA2, MTDH, MTF2, MTHFD2, MTMR7, MTMR9, MTOR, MTR, MTRF1L, MTSS2, MTX3, MXD1, MYBL2, MYC, MYCN, MYLIP, MYO10, MYO19, MYO1B, MYO3A, MYORG, MYSM1, MZT1, MZT2B, N4BP2, NAA10, NAA15, NAA40, NACC2, NAP1L1, NAPG, NASP, NBPF1, NBPF10, NBPF11, NBPF12, NBPF14, NBPF15, NBPF3, NCAM1, NCAPD2, NCAPD3, NCEH1, NCMAP, NCOA3, NCSTN, NDE1, NDEL1, NDFIP1, NDUFA12, NDUFA2, NDUFA7, NDUFAB1, NDUFAF1, NDUFB6, NDUFV3, NECTIN3, NEDD4L, NEDD9, NEK2, NELL1, NEMP2, NENF, NEUROD1, NFAT5, NFATC3, NFKBIA, NFKBID, NFU1, NGLY1, NHERF2, NHSL2, NHSL3, NIBAN2, NID1, NIFK, NIN, NIP7, NKAPD1, NKIRAS2, NMT1, NOL10, NOL8, NOP14, NOTCH1, NPPC, NPRL3, NPTN, NR2F2, NR2F6, NR4A3, NR5A1, NR6A1, NRAS, NRBP1, NSD1, NSRP1, NT5C1B-RDH14, NT5C2, NT5C3A, NT5E, NTRK2, NTRK3, NUAK1, NUCB1, NUDT13, NUFIP2, NUMB, NUP42, NUP50, NUP62, NUP98, NVL, NXN, NXT1, OCIAD2, OCRL, ODAPH, OGDH, OGFOD1, OIP5, OLFML2A, OPHN1, ORAI1, ORC5, OSBPL8, OTUD4, OTULIN, P2RX7, P3H1, P4HA2, PABPC1, PABPC4, PAFAH1B2, PAICS, PAIP1, PAIP2, PAK1IP1, PAK4, PAK6, PALM2AKAP2, PAQR5, PAWR, PBRM1, PCDH10, PCDHGA5, PCGF1, PCGF5, PCMTD2, PCNA, PCNP, PCNT, PCSK2, PDAP1, PDCD10, PDCD5, PDCL, PDE11A, PDE7A, PDGFRB, PDHX, PDIA6, PDLIM7, PDPK1, PEDS1, PEDS1-UBE2V1, PEG10, PER2, PES1, PEX11B, PGAM4, PGGT1B, PGK1, PGM1, PGM3, PGPEP1, PHACTR2, PHC3, PHEX, PHF10, PHF13, PHF8, PHIP, PHLDA2, PHLDB2, PHTF2, PICALM, PIGG, PIGS, PIGU, PIK3C2A, PIK3C2B, PIK3R2, PIM3, PIP4K2B, PKIA, PKM, PKP2, PLA2G4A, PLA2G4D, PLAAT3, PLAAT4, PLAG1, PLAGL2, PLCE1, PLEKHA2, PLEKHG4, PLEKHH2, PLEKHM3, PLEKHO2, PLIN2, PLIN3, PLPP4, PLS1, PLS3, PLSCR1, PLXNA1, PLXNB2, PMEPA1, PNMA1, PNMA2, PNPLA3, PNPO, PNRC1, PODXL, POGLUT3, POLA2, POLD3, POLE3, POLL, POLR1A, POLR1B, POLR1G, POLR2B, POLR2C, POLR2D, POLR3E, POLR3H, PON2, POTED, PPA1, PPARD, PPARGC1B, PPCS, PPHLN1, PPID, PPIG, PPIP5K2, PPL, PPM1B, PPM1D, PPM1F, PPP1CC, PPP1R10, PPP1R12A, PPP1R13B, PPP1R14C, PPP1R15B, PPP1R2, PPP2R1B, PPP2R2A, PPP2R2B, PPP2R5C, PPP3CA, PPP3CB, PPP3R1, PPP4R2, PPP4R3A, PPRC1, PPT1, PPTC7, PPY, PRDM1, PREPL, PRKAA1, PRKAB2, PRKAG1, PRKAR1A, PRKCD, PRMT1, PRNP, PROC, PROCA1, PRP4K, PRPF19, PRPF38A, PRPF40A, PRPF8, PRPSAP1, PRRT2, PRSS21, PSAT1, PSG1, PSMA2, PSMD1, PSMD13, PSMD2, PSMD3, PSMD4, PSMD7, PSMD8, PSMD9, PSME1, PSME3IP1, PSME4, PSMF1, PTAR1, PTBP2, PTGES3, PTGFRN, PTGS1, PTGS2, PTMS, PTP4A1, PTPMT1, PTPN13, PTPN18, PTPN6, PTPN9, PTPRK, PTRH1, PTTG1, PUM1, PUM3, PURB, PURG, PYCR2, PYROXD1, QKI, QRFPR, QRICH1, QTMAN, R3HDM4, RAB10, RAB11A, RAB12, RAB14, RAB21, RAB27B, RAB2A, RAB30, RAB31, RAB34, RAB35, RAB38, RAB3GAP1, RAB3IP, RAB40C, RAB5IF, RAB6A, RACK1, RAD23B, RAET1L, RAG1, RALA, RALGDS, RALY, RAN, RANBP1, RANBP10, RANBP2, RAP1B, RAPH1, RARS2, RASGRP3, RASSF1, RBBP7, RBFOX1, RBFOX2, RBM10, RBM15, RBM27, RBM34, RBM43, RBM5, RBM8A, RBMS1, RBMS2, RBMS3, RBPJ, RCAN3, RCC1L, RDX, RECK, RECQL, REEP5, RELA, RETREG2, RETSAT, REV3L, REXO1, REXO4, RFK, RFX7, RGL4, RGMB, RGS17, RHBDD1, RHOB, RHOF, RIMOC1, RIMS3, RIMS4, RIOK3, RNASE3, RNASEH1, RNASEH2A, RNASEL, RND3, RNF111, RNF113A, RNF122, RNF135, RNF138, RNF141, RNF146, RNF149, RNF167, RNF19A, RNF2, RNF217, RNF220, RNF38, RNF4, RNF6, RNMT, RNPEP, ROCK2, RPF2, RPH3AL, RPL14, RPL18A, RPL22, RPL27, RPL27A, RPL29, RPL32, RPL36, RPL4, RPL5, RPL9, RPLP0, RPLP1, RPP14, RPP40, RPRD1A, RPRD1B, RPS17, RPS2, RPS21, RPS24, RPS26, RPS3, RPS4X, RPS7, RPSA, RPUSD4, RRAD, RRM2, RRP15, RRP1B, RSL1D1, RSL24D1, RSRC1, RSRC2, RSU1, RTL6, RTP4, RUBCNL, RUNDC1, RUNX2, RYBP, S100PBP, SACS, SAE1, SAMD15, SAMD4B, SAMD9, SAMHD1, SAMTOR, SAP30BP, SARS2, SASH1, SBF1, SCAF11, SCFD1, SCGB2A2, SCIMP, SCML2, SCRIB, SDC3, SDCBP, SDE2, SEC11A, SEC11C, SEC23A, SEC24A, SEC24B, SEC31A, SEC61A2, SEC62, SECISBP2L, SELENOI, SELENOT, SEMA6A, SEPTIN11, SEPTIN7, SEPTIN8, SEPTIN9, SERP1, SERPINA12, SERPINB5, SERPINC1, SERPINE1, SERPINE2, SERPINH1, SETD2, SETD3, SETD5, SETD6, SETD7, SF3B3, SFT2D2, SFXN1, SGCD, SGK1, SGPL1, SGSH, SGTA, SH3BP5, SH3D19, SH3GL1, SH3GLB1, SH3PXD2A, SH3TC2, SHC2, SHMT2, SHROOM3, SIGLEC14, SIGLEC9, SIKE1, SIN3B, SINHCAF, SIRT1, SIX4, SKIDA1, SLAIN2, SLC12A2, SLC12A4, SLC13A4, SLC15A4, SLC16A1, SLC1A1, SLC1A2, SLC25A13, SLC25A37, SLC26A1, SLC26A7, SLC28A1, SLC29A1, SLC29A2, SLC2A14, SLC30A1, SLC30A10, SLC30A4, SLC30A6, SLC30A7, SLC33A1, SLC35C1, SLC35E3, SLC35F5, SLC35G2, SLC38A1, SLC38A2, SLC38A5, SLC38A7, SLC38A9, SLC39A10, SLC44A1, SLC4A1, SLC4A10, SLC4A1AP, SLC4A7, SLC52A1, SLC6A6, SLC7A5, SLC7A6, SLFN5, SLITRK4, SLTM, SMAD3, SMAD4, SMAD5, SMARCA1, SMARCA2, SMARCA5, SMARCC2, SMCHD1, SMCR8, SMN1, SMN2, SMURF2, SMYD4, SNAI1, SNRNP27, SNRNP35, SNRNP40, SNX24, SNX3, SNX6, SOAT1, SOBP, SOCS1, SOCS3, SON, SOS1, SOS2, SOWAHC, SOX12, SOX4, SOX9, SP4, SP6, SP8, SPARC, SPCS3, SPECC1, SPECC1L, SPIN4, SPIRE1, SPRED2, SPRTN, SPRYD7, SPTLC1, SPTY2D1, SREK1IP1, SRGAP3, SRP19, SRP54, SRPK1, SRPRA, SRRM2, SRSF10, SRSF11, SRSF2, SRSF3, SRSF6, SRSF7, SRSF9, SS18L1, SSR2, ST13, ST3GAL5, STAG2, STARD8, STAU1, STC2, STK11, STK24, STK25, STK35, STK38, STMN1, STMP1, STOX2, STRIP1, STRN, STUB1, STX12, STX16, STX7, STXBP4, SUCLA2, SULT1C4, SUMO1, SUMO2, SUPT16H, SURF2, SYCP2, SYNGR2, SYPL1, SYT2, TAB1, TAB2, TAB3, TACR3, TADA3, TAF1C, TAF1D, TANK, TAOK1, TAPBP, TARBP1, TARDBP, TARS3, TBC1D10B, TBC1D19, TBC1D4, TBC1D8, TBC1D9B, TBCA, TBCB, TBK1, TBPL1, TCOF1, TCP1, TDG, TEF, TELO2, TENT4B, TERF2IP, TESPA1, TET1, TET2, TEX15, TEX261, TEX35, TFAM, TFAP2B, TFAP2C, TFDP1, TGFA, TGFBI, TGFBR3, TGFBRAP1, TGIF1, TGIF2, TGM2, THAP2, THBS1, THEM4, THOC1, THOC5, THUMPD1, TIAL1, TIAM1, TIMM17A, TIMM44, TIMM9, TINAGL1, TIPRL, TLCD3A, TLE4, TLX3, TM4SF5, TM9SF1, TMCC2, TMED1, TMED2, TMED3, TMED5, TMED7, TMED7-TICAM2, TMEM106B, TMEM11, TMEM132A, TMEM135, TMEM158, TMEM161B, TMEM18, TMEM183A, TMEM184C, TMEM186, TMEM192, TMEM237, TMEM242, TMEM59, TMEM64, TMEM87A, TMPO, TMPRSS15, TMTC3, TNFAIP2, TNFRSF10A, TNFRSF10B, TNFRSF10D, TNFSF13B, TNPO3, TNRC18, TNRC6A, TOM1, TOMM5, TOP1, TOP2A, TOR1AIP2, TOX4, TP53, TPBG, TPI1, TPM1, TPR, TPRG1L, TRA2B, TRAM2, TRAPPC10, TRAPPC14, TRIM2, TRIM23, TRIM28, TRIM37, TRIM42, TRIM59, TRIO, TRIP10, TRIP12, TRMT13, TRRAP, TSEN15, TSPAN3, TSPYL1, TSPYL4, TSR1, TTI2, TTPAL, TTYH1, TUBA1A, TUBA1B, TUBB2A, TUBB2B, TUBB3, TUBB4B, TUFM, TULP4, TWF1, TWIST1, TXN2, TXNDC5, TXNRD1, U2SURP, UAP1, UBE2D1, UBE2D3, UBE2E2, UBE2E3, UBE2H, UBE2K, UBE2Q1, UBE2V1, UBE2Z, UBE3C, UBL3, UBN1, UBXN1, UBXN2B, UBXN4, UBXN6, UCK2, UFM1, UGDH, UGT2B17, UGT8, UHMK1, UHRF2, ULBP2, ULK1, UNC13A, UNC5C, UPF1, UQCC6, UQCRFS1, URM1, USP19, USP21, USP36, USP37, USP5, USP9X, UTP11, UTP15, UTP25, UTP6, UXT, VAMP3, VAPA, VASH1, VAV3, VCAM1, VCF1, VEGFA, VEZT, VGLL4, VHL, VIM, VKORC1L1, VPS13B, VPS13C, VPS33A, VPS35L, VPS36, VPS37A, VPS41, VPS45, VTA1, VWA8, VWC2L, WDFY2, WDR12, WDR17, WDR26, WDR33, WDR62, WDR74, WDR75, WDR82, WFDC6, WHR1, WLS, WNK2, WNK3, WNT4, WNT5A, WSB2, WWTR1, XBP1, XK, XPO1, XPO7, XPOT, XRCC1, XRCC2, XRN2, YAE1, YAP1, YARS1, YBX3, YES1, YKT6, YRDC, YTHDC1, YTHDF1, YWHAE, YWHAG, YWHAH, YWHAQ, YWHAZ, YY2, ZBTB10, ZBTB21, ZBTB24, ZBTB33, ZBTB34, ZBTB38, ZBTB39, ZBTB4, ZBTB5, ZC3H12C, ZC3H15, ZC3H8, ZCRB1, ZDHHC20, ZDHHC24, ZDHHC6, ZEB1, ZFAND5, ZFHX3, ZFHX4, ZFP36L1, ZFP36L2, ZFP90, ZFPL1, ZFPM1, ZFX, ZHX1, ZIC5, ZMAT2, ZMAT3, ZMPSTE24, ZMYND8, ZNF106, ZNF134, ZNF148, ZNF200, ZNF214, ZNF224, ZNF227, ZNF256, ZNF257, ZNF264, ZNF268, ZNF286A, ZNF324, ZNF324B, ZNF333, ZNF367, ZNF384, ZNF418, ZNF45, ZNF507, ZNF512B, ZNF516, ZNF543, ZNF578, ZNF583, ZNF585B, ZNF587B, ZNF609, ZNF610, ZNF629, ZNF638, ZNF652, ZNF654, ZNF699, ZNF700, ZNF711, ZNF736, ZNF763, ZNF770, ZNF772, ZNF793, ZNF80, ZNF850, ZNRF1, ZSCAN16, ZSCAN29, ZXDB
